Source: Rummagene, which extracts columns of genes from supplementary tables. Genes are given as human symbols even where the study used another organism, and not in the table's order.

Genes (789): ABCA1, ABCC6, ABHD1, ABHD11, ABT1, ACAA2, ACAT2, ACBD4, ACP5, ACSL6, ACSM6, ACTR5, ADAM10, ADAMTS19, ADGRF3, ADO, AFF4, AFG2B, AGBL5, AGPAT4, AKR1C1, AKR1C2, AKR1C3, AKR1C4, AKR1C8, AKR1E2, ALDH1A2, ALG6, ALK, AMIGO1, AMMECR1, ANGPTL3, ANGPTL8, ANKS1A, ANXA2, AOC2, APOA1, APOA4, APOA5, APOB, APOC1, APOC2, APOC3, APOC4, APOE, AQP9, ARHGAP27, ARHGEF16, ARID5B, ARL17A, ARL17B, ARL6IP1, ARMC6, ARRB1, ASXL2, ATG4C, ATP13A1, ATP4B, ATP5MG, ATP6V1B2, ATRAID, ATXN7L2, B2M, BABAM2, BACE1, BAZ1B, BCL7B, BECN1, BFAR, BLOC1S3, BLTP3A, BMERB1, BORCS8, BORCS8-MEF2B, BRWD1, BTN1A1, BTN2A1, BTN2A2, BTN3A1, BTN3A2, BTN3A3, BUD13, BUD23, C11orf71, C12orf43, C18orf32, C8orf76, CABCOCO1, CABP1, CACHD1, CAD, CADM1, CADM4, CALN1, CAPN3, CARM1, CATSPER2, CBX3, CC2D2B, CCDC121, CCDC43, CCNB2, CCNDBP1, CCNI2, CCNT2, CDAN1, CDC16, CDC27, CDC42SE2, CDK1, CEACAM16, CEACAM19, CELSR2, CENPA, CEP164, CEP20, CEP55, CERS1, CFAP276, CFAP53, CGREF1, CHAF1B, CHAMP1, CHP1, CHRDL1, CHSY3, CILP2, CKM, CKMT1A, CKMT1B, CLASRP, CLDN14, CLDN3, CLIP2, CLPTM1, COPE, COQ5, COX6A1, CRHR1, CRLF1, CRTC1, CSF2, CSGALNACT1, CTDSPL2, CUTA, CXCR4, CXXC1, CYB561D1, CYP26A1, CYP26C1, CYP2C18, CYP2C19, CYP2C8, CYP2C9, CYP2J2, DARS1, DBF4B, DCAKD, DCX, DDX56, DGAT2, DHX35, DNAAF19, DNAJC30, DNAJC5G, DNAJC6, DOCK6, DOCK7, DRC1, DYM, DYNLL1, DYRK1A, EFCAB13, EFCAB7, EFTUD2, EGR2, EHD4, EIF2B4, EIF3J, EIF4H, ELAPOR1, ELL, ELL3, ELOA2, EMILIN1, EML2, EMSY, EPB42, ERCC2, ERCC4, ERG, ERI1, ETS2, EVX1, EXD1, EXOC3L2, FAAP20, FAM187A, FAM81A, FASTKD4, FFAR4, FKBP5, FKBP6, FKBP8, FMNL1, FNDC1, FNDC4, FNIP1, FOSL2, FOXD3, FRA10AC1, FRMD5, FSD1L, FZD9, GABBR1, GANC, GAS6, GATAD2A, GCKR, GCNT3, GDF1, GDF7, GDF9, GEMIN5, GET1, GFAP, GJC1, GMIP, GOLM2, GOSR2, GPN1, GPR61, GPSM2, GPX5, GPX6, GRM4, GTF2A2, GTF3C2, H1-1, H1-2, H1-3, H1-5, H1-6, H2AC11, H2AC12, H2AC13, H2AC14, H2AC15, H2AC16, H2AC17, H2AC4, H2AC7, H2AC8, H2BC11, H2BC12, H2BC13, H2BC14, H2BC15, H2BC17, H2BC3, H2BC9, H3C1, H3C10, H3C11, H3C12, H3C2, H3C3, H3C4, H3C6, H3C7, H3C8, H4C1, H4C11, H4C12, H4C13, H4C2, H4C3, H4C4, H4C5, H4C6, H4C7, H4C8, H4C9, HAPLN4, HAUS2, HAVCR1, HAVCR2, HELLS, HEXIM1, HEXIM2, HFE, HHEX, HIGD1B, HINT1, HMGA1, HMGN1, HMGN4, HNF1A, HNMT, HNRNPA2B1, HOOK1, HOXA1, HOXA10, HOXA11, HOXA13, HOXA2, HOXA3, HOXA4, HOXA5, HOXA6, HOXA7, HOXA9, HOXB1, HOXB2, HS1BP3, HSPA4, HTR3A, HYPK, IER3IP1, IFT172, IGF2R, IGSF23, IL10RA, IL13, IL3, IL4, IL5, ILRUN, INTS10, IP6K3, IRF1, IRGQ, ITGB3, ITGB3BP, ITPKA, JAZF1, JMJD1C, KANK4, KANSL1, KCNJ15, KCNJ6, KCNN1, KHK, KIF3A, KLC3, KLHL29, KLHL35, KMT2A, KPNB1, KRTCAP3, LAPTM4A, LAT2, LCA5L, LCMT2, LCT, LDAH, LDHAL6B, LDLR, LEAP2, LEMD2, LGI1, LIMK1, LIPC, LIPG, LPA, LPAR2, LPL, LRRC32, LRRC37A, LRRC37A2, LRRC57, MAFB, MAP1A, MAP3K19, MAP3K4, MAP6, MAPDA, MAPKBP1, MAPRE3, MAPT, MARF1, MAS1, MAS1L, MAU2, MCM6, MED26, MEF2B, MEGF6, METTL27, MFAP1, MFHAS1, MINDY2, MLEC, MLXIPL, MOGAT2, MORN1, MORN3, MPP3, MPV17, MPV17L, MPV17L2, MRPL18, MRPL22, MRPL33, MRTFB, MYBPHL, MYC, MYH11, MYL4, MYO1E, MYO5B, MYOF, NAT2, NCAN, NDE1, NDUFA13, NDUFB9, NECTIN2, NET1, NFE2L3, NFIA, NKAPL, NMT1, NNMT, NOMO1, NOMO3, NPIPA1, NPIPA2, NPIPA3, NPIPA5, NPVF, NR2C2AP, NRBF2, NRBP1, NSF, NSMCE2, NSUN5, NTAN1, NUDT3, NUSAP1, NXPE1, NXPE2, NXPE4, NXPH2, OASL, OGDH, OIP5, OR10C1, OR11A1, OR12D2, OR12D3, OR14J1, OR2B2, OR2B3, OR2B6, OR2H1, OR2H2, OR2J1, OR2J2, OR2J3, OR2W1, OR5V1, OST4, P2RX4, P4HA2, PACRG, PACSIN1, PAFAH1B2, PANK4, PARN, PATL2, PBX4, PCSK7, PCSK9, PDE4C, PDE6C, PDIA3, PDLIM1, PDLIM4, PDXDC1, PEX10, PFKP, PGBD1, PGM1, PIGP, PLA2G10, PLA2G4D, PLA2G4E, PLA2G4F, PLB1, PLCH2, PLEKHM1, PLG, PNLDC1, PNPO, POM121, POM121L2, POP5, PPARD, PPIA, PPIP5K1, PPM1G, PPP1CB, PPP1R3B, PRDM16, PREB, PRKN, PRR15L, PRR30, PRSS16, PSD3, PSME3, PSMG1, PSRC1, PUM2, PURB, PVR, PXN, QKI, R3HDM1, RAB10, RAB3GAP1, RAD50, RAPGEF6, RAVER2, RBKS, RBM7, RBP4, RDH14, REEP3, RELB, RER1, REX1BD, REXO2, RFC2, RFXANK, RHOB, RHOBTB1, RHOF, RNF10, RNF111, RNF139, RNF214, RPL17, RPL17-C18orf32, RPRML, RPS10, RPS10-NUDT3, RPS15A, RRN3, RSL1D1, RSPH3, RSPH6A, RTKN2, RTL4, RTL9, SCAND3, SCGN, SCUBE3, SERF2, SERINC4, SETD1B, SFMBT2, SGCD, SH2D4A, SH3BGR, SHISA9, SHROOM1, SIDT2, SIK3, SIRT4, SKA1, SKAP2, SKI, SKOR2, SKP1, SLC17A1, SLC17A2, SLC17A3, SLC18A1, SLC22A1, SLC22A2, SLC22A3, SLC22A4, SLC22A5, SLC25A42, SLC30A3, SLC35F6, SLC44A1, SLC44A2, SLC4A1AP, SLC5A6, SLCO2B1, SLTM, SMIM29, SNAP23, SNN, SNRPC, SNX10, SNX17, SOD2, SORD, SORT1, SOWAHA, SP6, SPATA31H1, SPATA32, SPDEF, SPDYA, SPG11, SPMIP4, SPPL2C, SPPL3, SPTBN5, SQLE, SRRM5, SRSF9, SSBP4, STARD9, STH, STRC, STX1A, SUGP1, SUGP2, SUPT7L, SWSAP1, SYNGAP1, SYPL2, TAF11, TAGLN, TAL2, TASOR2, TATDN1, TAX1BP1, TBL2, TBX21, TCF12, TCF23, TCP1, TCP11, TDRD15, TGM5, TGM7, THAP12, THG1L, THSD7B, TIMD4, TIMM29, TM6SF2, TMED4, TMEM161A, TMEM163, TMEM164, TMEM205, TMEM214, TMEM25, TMEM255B, TMEM270, TMEM59, TMEM59L, TMEM62, TMEM87A, TMPRSS11B, TMPRSS11E, TMPRSS4, TMPRSS5, TNFRSF14, TNKS, TOMM40, TP53BP1, TP73, TPRG1L, TRAPPC6A, TRIB1, TRIM27, TRIM38, TRIM50, TRIM54, TRIM69, TRIM74, TRMT61B, TSKU, TSSK6, TTBK2, TTC3, TTC34, TUBAL3, TUBGCP4, TXNDC11, UBA52, UBD, UBE4A, UBR1, UBXN4, UCN, UCN3, UGT2A1, UGT2A2, UGT2A3, UGT2B10, UGT2B11, UGT2B15, UGT2B17, UGT2B28, UGT2B4, UGT2B7, UNC119B, UQCC2, UQCRQ, USP1, USP28, UVRAG, VDAC1, VPS26C, VPS37D, VPS39, WASHC5, WDR43, WDR47, WDR76, WNT11, WNT3, WNT9B, WRAP73, WTAP, XKR6, XYLT1, YIPF2, YJEFN3, YTHDC1, ZBTB16, ZBTB7C, ZCCHC10, ZKSCAN3, ZKSCAN4, ZKSCAN8, ZMIZ2, ZNF100, ZNF101, ZNF106, ZNF14, ZNF165, ZNF184, ZNF208, ZNF225, ZNF235, ZNF253, ZNF257, ZNF280D, ZNF311, ZNF322, ZNF365, ZNF391, ZNF428, ZNF429, ZNF43, ZNF430, ZNF431, ZNF486, ZNF492, ZNF493, ZNF506, ZNF512, ZNF513, ZNF572, ZNF576, ZNF626, ZNF66, ZNF676, ZNF682, ZNF700, ZNF708, ZNF714, ZNF728, ZNF730, ZNF737, ZNF738, ZNF85, ZNF90, ZNF93, ZNF98, ZPR1, ZRANB3, ZSCAN12, ZSCAN16, ZSCAN23, ZSCAN29, ZSCAN31, ZSCAN9
Column: 12916_2022_2399_MOESM1_ESM.xlsx-ST4B-symbol
Caption: Health Ltd; biomarker quantification version 2020 [30]. Pre-release data from a random subset of **1**  Additional file 1: Supplementary Tables S1–S11

Genes (790): ABCA1, ABCC6, ABHD1, ABHD11, ABT1, ACAA2, ACAT2, ACBD4, ACP5, ACSL6, ACSM6, ACTR5, ADAM10, ADAMTS19, ADGRF3, ADO, AFF4, AFG2B, AGBL5, AGPAT4, AKR1C1, AKR1C2, AKR1C3, AKR1C4, AKR1C8, AKR1E2, ALDH1A2, ALG6, ALK, AMIGO1, AMMECR1, ANGPTL3, ANGPTL8, ANKS1A, ANXA2, AOC2, APOA1, APOA4, APOA5, APOB, APOC1, APOC2, APOC3, APOC4, APOE, AQP9, ARHGAP27, ARHGEF16, ARID5B, ARL17A, ARL17B, ARL6IP1, ARMC6, ARRB1, ASXL2, ATG4C, ATP13A1, ATP4B, ATP5MG, ATP6V1B2, ATRAID, ATXN7L2, B2M, BABAM2, BACE1, BAZ1B, BCL7B, BECN1, BFAR, BLOC1S3, BLTP3A, BMERB1, BORCS8, BORCS8-MEF2B, BRWD1, BTN1A1, BTN2A1, BTN2A2, BTN3A1, BTN3A2, BTN3A3, BUD13, BUD23, C11orf71, C12orf43, C18orf32, C8orf76, CABCOCO1, CABP1, CACHD1, CAD, CADM1, CADM4, CALN1, CAPN3, CARM1, CATSPER2, CBX3, CC2D2B, CCDC121, CCDC43, CCNB2, CCNDBP1, CCNI2, CCNT2, CDAN1, CDC16, CDC27, CDC42SE2, CDK1, CEACAM16, CEACAM19, CELSR2, CENPA, CEP164, CEP20, CEP55, CERS1, CFAP276, CFAP53, CGREF1, CHAF1B, CHAMP1, CHP1, CHRDL1, CHSY3, CILP2, CKM, CKMT1A, CKMT1B, CLASRP, CLDN14, CLDN3, CLIP2, CLPTM1, COPE, COQ5, COX6A1, CRHR1, CRLF1, CRTC1, CSF2, CSGALNACT1, CTDSPL2, CUTA, CXCR4, CXXC1, CYB561D1, CYP26A1, CYP26C1, CYP2C18, CYP2C19, CYP2C8, CYP2C9, CYP2J2, DARS1, DBF4B, DCAKD, DCX, DDX56, DGAT2, DHX35, DNAAF19, DNAJC30, DNAJC5G, DNAJC6, DOCK6, DOCK7, DRC1, DYM, DYNLL1, DYRK1A, EFCAB13, EFCAB7, EFTUD2, EGR2, EHD4, EIF2B4, EIF3J, EIF4H, ELAPOR1, ELL, ELL3, ELOA2, EMILIN1, EML2, EMSY, EPB42, ERCC2, ERCC4, ERG, ERI1, ETS2, EVX1, EXD1, EXOC3L2, FAAP20, FAM187A, FAM81A, FASTKD4, FFAR4, FKBP5, FKBP6, FKBP8, FMNL1, FNDC1, FNDC4, FNIP1, FOSL2, FOXD3, FRA10AC1, FRMD5, FSD1L, FZD9, GABBR1, GANC, GAS6, GATAD2A, GCKR, GCNT3, GDF1, GDF7, GDF9, GEMIN5, GET1, GFAP, GJC1, GMIP, GOLM2, GOSR2, GPN1, GPR61, GPSM2, GPX5, GPX6, GRM4, GTF2A2, GTF3C2, GVQW3, H1-1, H1-2, H1-3, H1-5, H1-6, H2AC11, H2AC12, H2AC13, H2AC14, H2AC15, H2AC16, H2AC17, H2AC4, H2AC7, H2AC8, H2BC11, H2BC12, H2BC13, H2BC14, H2BC15, H2BC17, H2BC3, H2BC9, H3C1, H3C10, H3C11, H3C12, H3C2, H3C3, H3C4, H3C6, H3C7, H3C8, H4C1, H4C11, H4C12, H4C13, H4C2, H4C3, H4C4, H4C5, H4C6, H4C7, H4C8, H4C9, HAPLN4, HAUS2, HAVCR1, HAVCR2, HELLS, HEXIM1, HEXIM2, HFE, HHEX, HIGD1B, HINT1, HMGA1, HMGN1, HMGN4, HNF1A, HNMT, HNRNPA2B1, HOOK1, HOXA1, HOXA10, HOXA11, HOXA13, HOXA2, HOXA3, HOXA4, HOXA5, HOXA6, HOXA7, HOXA9, HOXB1, HOXB2, HS1BP3, HSPA4, HTR3A, HYPK, IER3IP1, IFT172, IGF2R, IGSF23, IL10RA, IL13, IL3, IL4, IL5, ILRUN, INTS10, IP6K3, IRF1, IRGQ, ITGB3, ITGB3BP, ITPKA, JAZF1, JMJD1C, KANK4, KANSL1, KCNJ15, KCNJ6, KCNN1, KHK, KIF3A, KLC3, KLHL29, KLHL35, KMT2A, KPNB1, KRTCAP3, LAPTM4A, LAT2, LCA5L, LCMT2, LCT, LDAH, LDHAL6B, LDLR, LEAP2, LEMD2, LGI1, LIMK1, LIPC, LIPG, LPA, LPAR2, LPL, LRRC32, LRRC37A, LRRC37A2, LRRC57, MAFB, MAP1A, MAP3K19, MAP3K4, MAP6, MAPDA, MAPKBP1, MAPRE3, MAPT, MARF1, MAS1, MAS1L, MAU2, MCM6, MED26, MEF2B, MEGF6, METTL27, MFAP1, MFHAS1, MINDY2, MLEC, MLXIPL, MOGAT2, MORN1, MORN3, MPP3, MPV17, MPV17L, MPV17L2, MRPL18, MRPL22, MRPL33, MRTFB, MYBPHL, MYC, MYH11, MYL4, MYO1E, MYO5B, MYOF, NAT2, NCAN, NDE1, NDUFA13, NDUFB9, NECTIN2, NET1, NFE2L3, NFIA, NKAPL, NMT1, NNMT, NOMO1, NOMO3, NPIPA1, NPIPA2, NPIPA3, NPIPA5, NPVF, NR2C2AP, NRBF2, NRBP1, NSF, NSMCE2, NSUN5, NTAN1, NUDT3, NUSAP1, NXPE1, NXPE2, NXPE4, NXPH2, OASL, OGDH, OIP5, OR10C1, OR11A1, OR12D2, OR12D3, OR14J1, OR2B2, OR2B3, OR2B6, OR2H1, OR2H2, OR2J1, OR2J2, OR2J3, OR2W1, OR5V1, OST4, P2RX4, P4HA2, PACRG, PACSIN1, PAFAH1B2, PANK4, PARN, PATL2, PBX4, PCSK7, PCSK9, PDE4C, PDE6C, PDIA3, PDLIM1, PDLIM4, PDXDC1, PEX10, PFKP, PGBD1, PGM1, PIGP, PLA2G10, PLA2G4D, PLA2G4E, PLA2G4F, PLB1, PLCH2, PLEKHM1, PLG, PNLDC1, PNPO, POM121, POM121L2, POP5, PPARD, PPIA, PPIP5K1, PPM1G, PPP1CB, PPP1R3B, PRDM16, PREB, PRKN, PRR15L, PRR30, PRSS16, PSD3, PSME3, PSMG1, PSRC1, PUM2, PURB, PVR, PXN, QKI, R3HDM1, RAB10, RAB3GAP1, RAD50, RAPGEF6, RAVER2, RBKS, RBM7, RBP4, RDH14, REEP3, RELB, RER1, REX1BD, REXO2, RFC2, RFXANK, RHOB, RHOBTB1, RHOF, RNF10, RNF111, RNF139, RNF214, RPL17, RPL17-C18orf32, RPRML, RPS10, RPS10-NUDT3, RPS15A, RRN3, RSL1D1, RSPH3, RSPH6A, RTKN2, RTL4, RTL9, SCAND3, SCGN, SCUBE3, SERF2, SERINC4, SETD1B, SFMBT2, SGCD, SH2D4A, SH3BGR, SHISA9, SHROOM1, SIDT2, SIK3, SIRT4, SKA1, SKAP2, SKI, SKOR2, SKP1, SLC17A1, SLC17A2, SLC17A3, SLC18A1, SLC22A1, SLC22A2, SLC22A3, SLC22A4, SLC22A5, SLC25A42, SLC30A3, SLC35F6, SLC44A1, SLC44A2, SLC4A1AP, SLC5A6, SLCO2B1, SLTM, SMIM29, SNAP23, SNN, SNRPC, SNX10, SNX17, SOD2, SORD, SORT1, SOWAHA, SP6, SPATA31H1, SPATA32, SPDEF, SPDYA, SPG11, SPMIP4, SPPL2C, SPPL3, SPTBN5, SQLE, SRRM5, SRSF9, SSBP4, STARD9, STH, STRC, STX1A, SUGP1, SUGP2, SUPT7L, SWSAP1, SYNGAP1, SYPL2, TAF11, TAGLN, TAL2, TASOR2, TATDN1, TAX1BP1, TBL2, TBX21, TCF12, TCF23, TCP1, TCP11, TDRD15, TGM5, TGM7, THAP12, THG1L, THSD7B, TIMD4, TIMM29, TM6SF2, TMED4, TMEM161A, TMEM163, TMEM164, TMEM205, TMEM214, TMEM25, TMEM255B, TMEM270, TMEM59, TMEM59L, TMEM62, TMEM87A, TMPRSS11B, TMPRSS11E, TMPRSS4, TMPRSS5, TNFRSF14, TNKS, TOMM40, TP53BP1, TP73, TPRG1L, TRAPPC6A, TRIB1, TRIM27, TRIM38, TRIM50, TRIM54, TRIM69, TRIM74, TRMT61B, TSKU, TSSK6, TTBK2, TTC3, TTC34, TUBAL3, TUBGCP4, TXNDC11, UBA52, UBD, UBE4A, UBR1, UBXN4, UCN, UCN3, UGT2A1, UGT2A2, UGT2A3, UGT2B10, UGT2B11, UGT2B15, UGT2B17, UGT2B28, UGT2B4, UGT2B7, UNC119B, UQCC2, UQCRQ, USP1, USP28, UVRAG, VDAC1, VPS26C, VPS37D, VPS39, WASHC5, WDR43, WDR47, WDR76, WNT11, WNT3, WNT9B, WRAP73, WTAP, XKR6, XYLT1, YIPF2, YJEFN3, YTHDC1, ZBTB16, ZBTB7C, ZCCHC10, ZKSCAN3, ZKSCAN4, ZKSCAN8, ZMIZ2, ZNF100, ZNF101, ZNF106, ZNF14, ZNF165, ZNF184, ZNF208, ZNF225, ZNF235, ZNF253, ZNF257, ZNF280D, ZNF311, ZNF322, ZNF365, ZNF391, ZNF428, ZNF429, ZNF43, ZNF430, ZNF431, ZNF486, ZNF492, ZNF493, ZNF506, ZNF512, ZNF513, ZNF572, ZNF576, ZNF626, ZNF66, ZNF676, ZNF682, ZNF700, ZNF708, ZNF714, ZNF728, ZNF730, ZNF737, ZNF738, ZNF85, ZNF90, ZNF93, ZNF98, ZPR1, ZRANB3, ZSCAN12, ZSCAN16, ZSCAN23, ZSCAN29, ZSCAN31, ZSCAN9
Column: 12916_2022_2399_MOESM1_ESM.xlsx-ST4B-HUGO
Caption: Health Ltd; biomarker quantification version 2020 [30]. Pre-release data from a random subset of **1**  Additional file 1: Supplementary Tables S1–S11

Genes (1019): ABCA1, ABCA10, ABCA6, ABCA8, ABCA9, ABCB11, ABCG5, ABCG8, ABHD1, ABHD11, ABT1, ACAA2, ACACB, ACAD10, ACAT2, ACP2, ACP5, ACSS2, ACTMAP, ACTR5, ADAM10, ADAMTS13, ADAMTSL2, ADGRF3, AGAP4, AGBL2, AGBL5, AGGF1, AGPAT4, AHNAK, ALDH16A1, ALDH1A2, ALDH2, ALG6, ALK, ALKBH2, ALOX5, AMFR, AMIGO1, AMMECR1, AMZ2, ANAPC7, ANGPTL3, ANGPTL6, ANGPTL8, ANKDD1B, ANKRD13A, ANKRD31, ANKS1A, ANXA2, AP1M2, AP2A1, APOA1, APOA4, APOA5, APOB, APOC1, APOC2, APOC3, APOC4, APOE, ARFGAP2, ARHGEF28, ARL2BP, ARMC6, ARSG, ASAP3, ASXL2, ATG4C, ATG4D, ATP13A1, ATP4B, ATP5MG, ATP6V1B2, ATRAID, ATXN2, ATXN7L2, AUNIP, B3GALT1, B3GAT3, BABAM2, BACE1, BAX, BAZ1B, BBS5, BCAM, BCAT2, BCL3, BCL7B, BEST1, BLK, BLOC1S3, BLTP3A, BORCS8, BRAP, BRD3, BSPH1, BTN1A1, BTN2A1, BTN2A2, BTN3A1, BTN3A2, BTN3A3, BUD13, C11orf71, C12orf43, C17orf58, C18orf32, C19orf38, C19orf73, C1QA, C1QB, C1QC, C1QTNF4, C20orf173, C8A, C8B, C8orf74, C8orf76, CA11, CA8, CABP1, CACFD1, CACHD1, CAD, CADM1, CADM4, CALM3, CAMKK2, CAMKMT, CARD8, CARM1, CBLC, CCDC121, CCDC171, CCDC92, CCL17, CCL22, CCNB2, CDC16, CDKN2D, CEACAM16, CEACAM19, CEACAM21, CEACAM4, CEACAM5, CEACAM7, CEACAM8, CELF1, CELSR2, CENPA, CEP164, CEP250, CEP85, CER1, CERS1, CERS6, CERT1, CETP, CFAP210, CFAP276, CFAP53, CGB2, CGREF1, CHAMP1, CHCHD7, CHD6, CHD7, CHRDL1, CILP2, CKAP5, CKM, CLASRP, CLDN23, CLDN3, CLIC4, CLIP2, CLPS, CLPTM1, CMKLR1, CNBD2, CNKSR1, CNN1, COQ5, COX6A1, COX7A2L, CPNE1, CPNE2, CPSF7, CPT1C, CRHBP, CRLF1, CRTC1, CSGALNACT1, CSKMT, CSTPP1, CTIF, CTSB, CUTA, CX3CL1, CXCL17, CXXC1, CYB561A3, CYB561D1, CYLC2, CYP2A13, CYP2A6, CYP2J2, CYP2S1, CYP7A1, DACT3, DAGLA, DAO, DCX, DDB1, DDB2, DDX31, DEFA5, DEFB107B, DEFB130A, DEFB134, DEFB135, DEFB136, DEPP1, DHRS9, DHX35, DMRTC2, DNAJC5G, DNAJC6, DNM2, DOCK6, DOCK7, DOK7, DPH1, DRC1, DYM, DYNC2LI1, DYNLL1, E2F2, ECSIT, EDEM2, EEF1G, EFCAB7, EIF2B4, EIF4H, EIF6, ELAPOR1, ELAVL3, ELL, ELOA2, ELOF1, ELSPBP1, EMILIN1, EMILIN3, EML2, EML3, ENC1, EPB41L1, EPOR, ERCC1, ERCC2, ERGIC3, ERI1, ERICH2, ERP29, EXTL1, F2R, F2RL1, F2RL2, FADS1, FADS2, FADS3, FAM110B, FAM110D, FAM163B, FAM167A, FAM169A, FAM180B, FAM20A, FAM216A, FAM222A, FAM81A, FAM86B1, FANCE, FBXO46, FCGRT, FDFT1, FEN1, FGF21, FKBP5, FKBP6, FKBP8, FKTN, FNBP4, FNDC1, FNDC4, FOLH1, FOSB, FOSL2, FOXA3, FOXD3, FOXN4, FREM1, FSD1L, FTH1, FTL, FUT1, FUT2, FYB2, FZD9, GABBR1, GAD1, GANAB, GAS6, GATA4, GATAD2A, GATC, GCKR, GCNT3, GCNT4, GDF1, GDF5, GDF7, GEMIN5, GEMIN7, GFM2, GGT7, GIT2, GLTP, GMIP, GNAI3, GPN1, GPN3, GPR61, GPSM2, GPX5, GPX6, GRM4, GRWD1, GSTM1, GSTM4, GTF2A2, GTF3C2, GTF3C4, GTF3C5, GYS1, H1-1, H1-3, H1-5, H1-6, H2AC11, H2AC13, H2AC7, H2BC11, H2BC12, H2BC13, H2BC15, H3C12, H3C4, H4C11, H4C3, H4C8, HAPLN4, HAVCR1, HAVCR2, HECTD4, HERPUD1, HEXB, HFE, HGFAC, HIC1, HMGCR, HMGN4, HNF1A, HNRNPR, HOOK1, HS1BP3, HSD17B14, HTR3A, ICAM4, ID3, IER3IP1, IFT172, IGF2R, IGSF23, IL10RA, ILF3, ILRUN, INCENP, INTS10, INTS5, IP6K3, IQGAP2, IRF2BP2, IRGC, IRGQ, ISCU, ITGB3BP, IZUMO1, KANK2, KANK4, KBTBD4, KCNG3, KCNJ14, KCNJ16, KCNJ2, KCNN1, KCNN4, KCTD10, KEAP1, KHK, KLC3, KLHL29, KLHL41, KMT2A, KRI1, KRTCAP3, L3MBTL1, LAPTM4A, LAT2, LBHD1, LDAH, LDHAL6B, LDLR, LDLRAP1, LEMD2, LHB, LIMK1, LIPC, LIPE, LIPG, LPA, LPAR2, LPCAT2, LPIN3, LPL, LRP2, LRP4, LRPAP1, LRPPRC, LRRC10B, LURAP1L, LYPD5, LYPLA2, MACO1, MADD, MAFB, MAMSTR, MAN1C1, MAP3K21, MAP3K4, MAPK13, MAPKAPK5, MAPRE3, MARCHF8, MARK4, MAS1, MAS1L, MAST1, MATN3, MAU2, MED22, MED26, MEIOSIN, METTL27, MFHAS1, MINDY2, MLEC, MLN, MLXIPL, MMAB, MMP24, MNT, MORN3, MPDZ, MPV17, MPV17L2, MRPL18, MRPL22, MRPL33, MRPL4, MSANTD1, MSGN1, MSRA, MT1A, MT1B, MT1E, MT1F, MT1G, MT1H, MT1M, MT1X, MT2A, MT3, MT4, MTA2, MTA3, MTCH2, MTFR1L, MTMR9, MVK, MYBPC3, MYBPHL, MYC, MYH7B, MYMK, MYO1E, MYO1H, MYO5B, MYPOP, MYRF, NAA25, NAT2, NCAN, NCOA6, NDUFA13, NDUFB9, NDUFS3, NECTIN2, NEIL2, NFIA, NFS1, NIPSNAP3A, NIPSNAP3B, NKAPL, NKPD1, NLRC5, NNMT, NOSIP, NOSTRIN, NPAS1, NPY4R, NR1H3, NR2C2AP, NRBP1, NSA2, NSMAF, NSMCE2, NSUN5, NTN5, NUDT21, NUDT3, NUP160, NUP93, NXPE1, NXPE2, NXPE4, OAS1, OAS2, OAS3, OASL, OBP2B, OGFOD1, OR10C1, OR11A1, OR12D3, OR13A1, OR14J1, OR2B2, OR2B3, OR2B6, OR2H1, OR2H2, OR2J1, OR2J2, OR2J3, OR2W1, OR4A47, OR4A5, OR4B1, OR4C12, OR4C13, OR4C3, OR4C5, OR4S1, OR4X1, OR4X2, OR5V1, OST4, OTOP1, OVCA2, OXER1, P2RX4, PACRG, PACSIN1, PACSIN3, PAFAH1B2, PAFAH2, PAQR7, PBX4, PCSK7, PCSK9, PDE4C, PGBD1, PGM1, PHF20, PHOSPHO2, PIH1D1, PINX1, PITHD1, PLAG1, PLB1, PLCG1, PLEKHH2, PLG, PLPP3, PNKP, PNLDC1, POC5, POLK, POLR1G, POM121, POM121L2, POP5, PPARD, PPFIA3, PPM1G, PPM1N, PPP1CB, PPP1CC, PPP1R13L, PPP1R37, PPP1R3B, PPTC7, PRDM4, PREB, PREPL, PRKAA2, PRKAR1A, PRKCSH, PRKN, PRMT1, PROCR, PRR12, PRR30, PRRG2, PRSS16, PRSS55, PSD3, PSG8, PSG9, PSIP1, PSMA5, PSMC3, PSME3IP1, PSRC1, PTPMT1, PTPN11, PTPRJ, PTPRT, PUM2, PVR, PWP1, PXN, QKI, QPCTL, QTRT1, RAB10, RAB2A, RAB3IL1, RAB5IF, RAD9B, RALGAPB, RAPSN, RASAL1, RASIP1, RAVER2, RBKS, RBM12, RBM34, RBM39, RBM7, RCAN3, RCN3, RDH14, RELB, REX1BD, REXO2, REXO4, RFC2, RFXANK, RGL3, RGS12, RHCE, RHD, RHOB, RHOF, RNF10, RNF111, RNF139, RNF214, ROM1, ROMO1, RP1L1, RPH3A, RPL11, RPL13A, RPL17, RPL17-C18orf32, RPL18, RPL6, RPL7A, RPS10, RPS10-NUDT3, RPS11, RRAS, RSPH3, RSPH6A, RSPRY1, RSRP1, RTBDN, RTL4, RTL9, RTN2, RTN4RL1, RUVBL2, S1PR5, SACK1C, SARDH, SARS1, SART3, SAXO4, SCAF1, SCAND1, SCAND3, SCARB1, SCGB1A1, SCGB1D1, SCGB1D2, SCGB1D4, SCGB2A1, SCGB2A2, SCGN, SCN7A, SCN9A, SCUBE3, SDC1, SDCBP, SDHAF2, SELENON, SELPLG, SERPINF1, SERPINF2, SETD1B, SGCD, SGK2, SGSM2, SH2B3, SH2D4A, SH3BGRL3, SIDT2, SIK3, SIRT4, SKA1, SKOR2, SLC12A3, SLC16A6, SLC17A1, SLC17A2, SLC17A3, SLC18A1, SLC22A1, SLC22A2, SLC22A3, SLC25A42, SLC2A6, SLC30A3, SLC35F6, SLC35G5, SLC39A13, SLC44A1, SLC44A2, SLC4A1AP, SLC5A6, SLC6A16, SLC8A2, SLTM, SMAD7, SMARCA4, SMC6, SMG6, SMG9, SMIM29, SNAPC3, SNRPC, SNRPD2, SNX17, SORT1, SOX7, SP5, SPAG4, SPATA31H1, SPC24, SPC25, SPDEF, SPDYA, SPHK2, SPI1, SPPL3, SQLE, SRR, SRRM1, SRRM5, SRSF6, SRSF9, SSBP4, SSH1, STK38, STK39, STKLD1, STMN1, STRN4, STX1A, SUGP1, SUGP2, SULT2B1, SUPT7L, SURF1, SURF2, SURF4, SURF6, SV2C, SVOP, SWSAP1, SYF2, SYMPK, SYNGAP1, SYPL2, SYT7, TAF11, TAF13, TAGLN, TAL2, TARBP1, TATDN1, TBL2, TBX5, TCEA3, TCF12, TCF23, TCP1, TCP11, TCTN1, TDRD15, THADA, THG1L, TIMD4, TIMM29, TKFC, TLCD2, TLDC2, TM6SF2, TMED1, TMEM109, TMEM116, TMEM132A, TMEM132B, TMEM138, TMEM160, TMEM161A, TMEM164, TMEM167B, TMEM205, TMEM214, TMEM216, TMEM25, TMEM255B, TMEM258, TMEM270, TMEM38B, TMEM50A, TMEM59, TMEM59L, TMEM72, TMPRSS13, TMPRSS4, TMPRSS5, TNKS, TOMM20, TOMM40, TOP1, TP53INP2, TRAFD1, TRAPPC6A, TRIAP1, TRIB1, TRIM27, TRIM38, TRIM49B, TRIM50, TRIM54, TRIM64C, TRIM74, TRMT61B, TRPC4AP, TRPV4, TSKS, TSPAN16, TSR1, TSSK6, TTC21B, TTC32, TTC39B, TUT1, UBA52, UBC, UBD, UBE3B, UBE4A, UBXN1, UBXN2B, UCN, UNC119B, UNG, UQCC1, UQCC2, UQCC3, USP1, USP24, USP28, USP30, VASP, VPS29, VPS37D, VWCE, WASHC2C, WASHC5, WDR35, WDR43, WDR47, WDR81, WIPI1, WSCD2, WTAP, XIRP2, XKR6, YIPF2, YJEFN3, ZBED3, ZBTB16, ZBTB7C, ZDHHC21, ZFAND4, ZHX1-C8orf76, ZHX3, ZKSCAN3, ZKSCAN4, ZKSCAN8, ZNF100, ZNF101, ZNF112, ZNF14, ZNF155, ZNF165, ZNF180, ZNF184, ZNF20, ZNF22, ZNF221, ZNF222, ZNF223, ZNF224, ZNF225, ZNF226, ZNF227, ZNF230, ZNF233, ZNF234, ZNF235, ZNF239, ZNF253, ZNF280D, ZNF283, ZNF284, ZNF285, ZNF296, ZNF311, ZNF32, ZNF322, ZNF391, ZNF404, ZNF428, ZNF429, ZNF430, ZNF436, ZNF439, ZNF441, ZNF45, ZNF486, ZNF491, ZNF493, ZNF506, ZNF512, ZNF513, ZNF572, ZNF576, ZNF625, ZNF626, ZNF627, ZNF653, ZNF664, ZNF682, ZNF69, ZNF700, ZNF708, ZNF714, ZNF737, ZNF738, ZNF76, ZNF763, ZNF90, ZNF93, ZNF98, ZPR1, ZSCAN12, ZSCAN16, ZSCAN23, ZSCAN31, ZSCAN9
Column: 12916_2022_2399_MOESM1_ESM.xlsx-ST4C-ensg
Caption: Health Ltd; biomarker quantification version 2020 [30]. Pre-release data from a random subset of **1**  Additional file 1: Supplementary Tables S1–S11

Genes (1050): ABCA1, ABCA10, ABCA6, ABCA8, ABCA9, ABCB11, ABCG5, ABCG8, ABHD1, ABHD11, ABT1, ACAA2, ACACB, ACAD10, ACAT2, ACP2, ACP5, ACSS2, ACTMAP, ACTR5, ADAM10, ADAMTS13, ADAMTSL2, ADGRF3, AGAP4, AGBL2, AGBL5, AGGF1, AGPAT4, AHNAK, ALDH16A1, ALDH1A2, ALDH2, ALG6, ALK, ALKBH2, ALOX5, AMFR, AMIGO1, AMMECR1, AMZ2, ANAPC7, ANGPTL3, ANGPTL6, ANGPTL8, ANKDD1B, ANKRD13A, ANKRD31, ANKS1A, ANXA2, AP1M2, AP2A1, APOA1, APOA4, APOA5, APOB, APOC1, APOC2, APOC3, APOC4, APOE, ARFGAP2, ARHGEF28, ARL2BP, ARMC6, ARSG, ASAP3, ASXL2, ATG4C, ATG4D, ATP13A1, ATP4B, ATP5MG, ATP6V1B2, ATRAID, ATXN2, ATXN7L2, AUNIP, B3GALT1, B3GAT3, BABAM2, BACE1, BAX, BAZ1B, BBS5, BCAM, BCAT2, BCL3, BCL7B, BEST1, BLK, BLOC1S3, BLTP3A, BORCS8, BORCS8-MEF2B, BRAP, BRD3, BSPH1, BTN1A1, BTN2A1, BTN2A2, BTN3A1, BTN3A2, BTN3A3, BUD13, C11orf71, C12orf43, C17orf58, C18orf32, C19orf38, C19orf73, C1QA, C1QB, C1QC, C1QTNF4, C20orf173, C8A, C8B, C8orf74, C8orf76, CA11, CA8, CABP1, CACFD1, CACHD1, CAD, CADM1, CADM4, CALM3, CAMKK2, CAMKMT, CARD8, CARM1, CBLC, CCDC121, CCDC171, CCDC92, CCL17, CCL22, CCNB2, CDC16, CDKN2D, CEACAM16, CEACAM19, CEACAM21, CEACAM4, CEACAM5, CEACAM7, CEACAM8, CELF1, CELSR2, CENPA, CEP164, CEP250, CEP85, CER1, CERS1, CERS6, CERT1, CETP, CFAP210, CFAP276, CFAP53, CGB2, CGREF1, CHAMP1, CHCHD7, CHD6, CHD7, CHRDL1, CILP2, CKAP5, CKM, CLASRP, CLDN23, CLDN3, CLIC4, CLIP2, CLPS, CLPTM1, CMKLR1, CNBD2, CNKSR1, CNN1, COQ5, COX6A1, COX7A2L, CPNE1, CPNE2, CPSF7, CPT1C, CRHBP, CRLF1, CRTC1, CSGALNACT1, CSKMT, CSTPP1, CTIF, CTSB, CUTA, CX3CL1, CXCL17, CXXC1, CYB561A3, CYB561D1, CYLC2, CYP2A13, CYP2A6, CYP2J2, CYP2S1, CYP7A1, DACT3, DAGLA, DAO, DCX, DDB1, DDB2, DDX31, DEFA5, DEFB107B, DEFB130A, DEFB134, DEFB135, DEFB136, DEPP1, DHRS9, DHX35, DMRTC2, DNAJC5G, DNAJC6, DNM2, DOCK6, DOCK7, DOK7, DPH1, DRC1, DYM, DYNC2LI1, DYNLL1, E2F2, ECSIT, EDEM2, EEF1G, EFCAB7, EIF2B4, EIF4H, EIF6, ELAPOR1, ELAVL3, ELL, ELOA2, ELOF1, ELSPBP1, EMILIN1, EMILIN3, EML2, EML3, ENC1, EPB41L1, EPOR, ERCC1, ERCC2, ERGIC3, ERI1, ERICH2, ERP29, EXOC3L2, EXTL1, F2R, F2RL1, F2RL2, FADS1, FADS2, FADS3, FAM110B, FAM110D, FAM163B, FAM167A, FAM169A, FAM180B, FAM20A, FAM216A, FAM222A, FAM81A, FAM86B1, FANCE, FBXO46, FCGRT, FDFT1, FEN1, FGF21, FKBP5, FKBP6, FKBP8, FKTN, FNBP4, FNDC1, FNDC4, FOLH1, FOSB, FOSL2, FOXA3, FOXD3, FOXN4, FREM1, FSD1L, FTH1, FTL, FUT1, FUT2, FYB2, FZD9, GABBR1, GAD1, GANAB, GAS6, GATA4, GATAD2A, GATC, GCKR, GCNT3, GCNT4, GDF1, GDF5, GDF7, GEMIN5, GEMIN7, GFM2, GGT7, GIT2, GLTP, GMIP, GNAI3, GPN1, GPN3, GPR61, GPSM2, GPX5, GPX6, GRM4, GRWD1, GSTM1, GSTM4, GTF2A2, GTF3C2, GTF3C4, GTF3C5, GYS1, H1-1, H1-3, H1-5, H1-6, H2AC11, H2AC12, H2AC13, H2AC14, H2AC15, H2AC16, H2AC17, H2AC4, H2AC7, H2AC8, H2BC11, H2BC12, H2BC13, H2BC14, H2BC15, H2BC17, H2BC9, H3C1, H3C10, H3C11, H3C12, H3C2, H3C4, H3C6, H3C7, H3C8, H4C1, H4C11, H4C12, H4C13, H4C2, H4C3, H4C4, H4C5, H4C6, H4C7, H4C8, H4C9, HAPLN4, HAVCR1, HAVCR2, HECTD4, HERPUD1, HEXB, HFE, HGFAC, HIC1, HMGCR, HMGN4, HNF1A, HNRNPR, HOOK1, HS1BP3, HSD17B14, HTR3A, ICAM4, ID3, IER3IP1, IFT172, IGF2R, IGSF23, IL10RA, ILF3, ILRUN, INCENP, INTS10, INTS5, IP6K3, IQGAP2, IRF2BP2, IRGC, IRGQ, ISCU, ITGB3BP, IZUMO1, KANK2, KANK4, KBTBD4, KCNG3, KCNJ14, KCNJ16, KCNJ2, KCNN1, KCNN4, KCTD10, KEAP1, KHK, KLC3, KLHL23, KLHL29, KLHL41, KMT2A, KRI1, KRTCAP3, L3MBTL1, LAPTM4A, LAT2, LDAH, LDHAL6B, LDLR, LDLRAP1, LEMD2, LHB, LIMK1, LIPC, LIPE, LIPG, LPA, LPAR2, LPCAT2, LPIN3, LPL, LRP2, LRP4, LRPAP1, LRPPRC, LRRC10B, LURAP1L, LYPD4, LYPD5, LYPLA2, MACO1, MADD, MAFB, MAMSTR, MAN1C1, MAP3K21, MAP3K4, MAPK13, MAPKAPK5, MAPRE3, MARK4, MAS1, MAS1L, MAST1, MATN3, MAU2, MED22, MED26, MEF2B, METTL27, MFHAS1, MINDY2, MLEC, MLN, MLXIPL, MMAB, MMP24, MNT, MORN3, MPDZ, MPV17, MPV17L2, MRPL18, MRPL22, MRPL33, MRPL4, MSANTD1, MSGN1, MSRA, MT1A, MT1B, MT1E, MT1F, MT1G, MT1H, MT1M, MT1X, MT2A, MT3, MT4, MTA2, MTA3, MTCH2, MTFR1L, MTMR9, MVK, MYBPC3, MYBPHL, MYC, MYH7B, MYMK, MYO1E, MYO1H, MYO5B, MYPOP, MYRF, NAA25, NAT2, NCAN, NCOA6, NDUFA13, NDUFB9, NDUFS3, NECTIN2, NEIL2, NFIA, NFS1, NIPSNAP3A, NIPSNAP3B, NKAPL, NKPD1, NLRC5, NNMT, NOSIP, NOSTRIN, NPAS1, NPY4R, NR1H3, NR2C2AP, NRBP1, NSA2, NSMAF, NSMCE2, NSUN5, NTN5, NUDT21, NUDT3, NUP160, NUP93, NXPE1, NXPE2, NXPE4, OAS1, OAS2, OAS3, OASL, OBP2B, OGFOD1, OR10C1, OR11A1, OR12D2, OR12D3, OR13A1, OR14J1, OR2B2, OR2B3, OR2B6, OR2H1, OR2H2, OR2J1, OR2J2, OR2J3, OR2W1, OR4A47, OR4A5, OR4B1, OR4C12, OR4C13, OR4C3, OR4C5, OR4S1, OR4X1, OR4X2, OR5V1, OST4, OTOP1, OVCA2, OXER1, P2RX4, PACRG, PACSIN1, PACSIN3, PAFAH1B2, PAFAH2, PAQR7, PBX4, PCSK7, PCSK9, PDE4C, PGBD1, PGM1, PHF20, PHOSPHO2, PIH1D1, PINX1, PITHD1, PLAG1, PLB1, PLCG1, PLEKHH2, PLG, PLPP3, PNKP, PNLDC1, POC5, POLK, POLR1G, POM121, POM121L2, POP5, PPARD, PPFIA3, PPM1G, PPM1N, PPP1CB, PPP1CC, PPP1R13L, PPP1R37, PPP1R3B, PPTC7, PRAG1, PRDM4, PREB, PREPL, PRKAA2, PRKAR1A, PRKCSH, PRKN, PRMT1, PROCR, PRR12, PRR30, PRRG2, PRSS16, PRSS55, PSD3, PSG8, PSG9, PSIP1, PSMA5, PSMC3, PSME3IP1, PSRC1, PTPMT1, PTPN11, PTPRJ, PTPRT, PUM2, PVR, PWP1, PXN, QKI, QPCTL, QTRT1, RAB10, RAB2A, RAB3IL1, RAB5IF, RAD9B, RALGAPB, RAPSN, RASAL1, RASIP1, RAVER2, RBKS, RBM12, RBM34, RBM39, RBM7, RCAN3, RCN3, RDH14, RELB, REX1BD, REXO2, REXO4, RFC2, RFLNA, RFXANK, RGL3, RGS12, RHCE, RHD, RHOB, RHOF, RNF10, RNF111, RNF139, RNF214, ROM1, ROMO1, RP1L1, RPH3A, RPL11, RPL13A, RPL17, RPL17-C18orf32, RPL18, RPL6, RPL7A, RPS10, RPS10-NUDT3, RPS11, RRAS, RSPH3, RSPH6A, RSPRY1, RSRP1, RTBDN, RTL4, RTL9, RTN2, RTN4RL1, RUVBL2, S1PR5, SACK1C, SARDH, SART3, SAXO4, SCAF1, SCAND1, SCAND3, SCARB1, SCGB1A1, SCGB1D1, SCGB1D2, SCGB1D4, SCGB2A1, SCGB2A2, SCGN, SCN7A, SCN9A, SCUBE3, SDC1, SDCBP, SDHAF2, SELENON, SELPLG, SERPINF1, SERPINF2, SETD1B, SGCD, SGK2, SGSM2, SH2B3, SH2D4A, SH3BGRL3, SIDT2, SIK3, SIRT4, SKA1, SKOR2, SLC12A3, SLC16A6, SLC17A1, SLC17A2, SLC17A3, SLC18A1, SLC22A1, SLC22A2, SLC22A3, SLC25A42, SLC2A6, SLC30A3, SLC35F6, SLC35G5, SLC39A13, SLC44A1, SLC44A2, SLC4A1AP, SLC5A6, SLC6A16, SLC8A2, SLTM, SMAD7, SMARCA4, SMC6, SMG6, SMG9, SMIM29, SNAPC3, SNRPC, SNRPD2, SNX17, SOD2, SORT1, SOX7, SP5, SPAG4, SPATA31H1, SPC24, SPC25, SPDEF, SPDYA, SPHK2, SPI1, SPPL3, SQLE, SRR, SRRM1, SRRM5, SRSF6, SRSF9, SSBP4, SSH1, STK38, STK39, STKLD1, STMN1, STRN4, STX1A, SUGP1, SUGP2, SULT2B1, SUPT7L, SURF1, SURF2, SURF4, SURF6, SV2C, SVOP, SWSAP1, SYF2, SYMPK, SYNGAP1, SYPL2, SYT7, TAF11, TAF13, TAGLN, TAL2, TARBP1, TATDN1, TBL2, TBX5, TCEA3, TCF12, TCF23, TCP1, TCP11, TCTN1, TDRD15, THADA, THG1L, TIMD4, TIMM29, TKFC, TLCD2, TLDC2, TM6SF2, TMED1, TMEM109, TMEM116, TMEM132A, TMEM132B, TMEM138, TMEM160, TMEM161A, TMEM164, TMEM167B, TMEM205, TMEM214, TMEM216, TMEM25, TMEM255B, TMEM258, TMEM270, TMEM38B, TMEM50A, TMEM59, TMEM59L, TMEM72, TMPRSS13, TMPRSS4, TMPRSS5, TNKS, TOMM20, TOMM40, TOP1, TP53INP2, TRAFD1, TRAPPC6A, TRIAP1, TRIB1, TRIM27, TRIM38, TRIM49B, TRIM50, TRIM54, TRIM64C, TRIM74, TRMT61B, TRPC4AP, TRPV4, TSKS, TSPAN16, TSR1, TSSK6, TTC21B, TTC32, TTC39B, TUT1, UBA52, UBC, UBD, UBE3B, UBE4A, UBXN1, UBXN2B, UCN, UNC119B, UNG, UQCC1, UQCC2, UQCC3, USP1, USP24, USP28, USP30, VASP, VPS29, VPS37D, VWCE, WASHC2C, WASHC5, WDR35, WDR43, WDR47, WDR81, WIPI1, WSCD2, WTAP, XIRP2, XKR6, YIPF2, YJEFN3, ZBED3, ZBTB16, ZBTB7C, ZDHHC21, ZFAND4, ZHX3, ZKSCAN3, ZKSCAN4, ZKSCAN8, ZNF100, ZNF101, ZNF112, ZNF14, ZNF155, ZNF165, ZNF180, ZNF184, ZNF20, ZNF22, ZNF221, ZNF222, ZNF223, ZNF224, ZNF225, ZNF226, ZNF227, ZNF229, ZNF230, ZNF233, ZNF234, ZNF235, ZNF239, ZNF253, ZNF280D, ZNF283, ZNF284, ZNF285, ZNF296, ZNF311, ZNF32, ZNF322, ZNF391, ZNF404, ZNF428, ZNF429, ZNF430, ZNF436, ZNF439, ZNF441, ZNF45, ZNF486, ZNF491, ZNF493, ZNF506, ZNF512, ZNF513, ZNF572, ZNF576, ZNF625, ZNF626, ZNF627, ZNF653, ZNF664, ZNF682, ZNF69, ZNF700, ZNF708, ZNF714, ZNF737, ZNF738, ZNF76, ZNF763, ZNF90, ZNF93, ZNF98, ZPR1, ZSCAN12, ZSCAN16, ZSCAN23, ZSCAN31, ZSCAN9
Column: 12916_2022_2399_MOESM1_ESM.xlsx-ST4C-symbol
Caption: Health Ltd; biomarker quantification version 2020 [30]. Pre-release data from a random subset of **1**  Additional file 1: Supplementary Tables S1–S11

Paper: PMC9190170 (part 2 of 4)
